Paper: PMC7314796
Gene lists read by software from the paper's tables and supplementary files (Rummagene). Names were converted to human gene symbols, whatever the organism studied; row order is not kept.

Column: 41598_2020_Article_67091.nxml--Gene_name
Caption: (dataset accessible through the ProteomeXchange Consortium with the identifier PXD008894). We described dysregulation of **1**  Changes in lysosomal proteins identified by proteomic analysisATP6V0CRAB12SNX14TMEM192STX7VMP1VPS33BBLOC1S1BORCS5CDIP1CTSBVPS4ACCZ1BWDR48HGSCXCR4DYNC1LI2ANK2NPC2GABARAPL2LRP2MAP1LC3A
Genes (22): CCZ1B, VMP1, BORCS5, HGS, LRP2, TMEM192, CXCR4, MAP1LC3A, RAB12, GABARAPL2, SNX14, STX7, BLOC1S1, CTSB, ATP6V0C, CDIP1, VPS33B, NPC2, VPS4A, DYNC1LI2, WDR48, ANK2
